Paper: PMC7934265 (part 4 of 4)
Gene lists read by software from the paper's tables and supplementary files (Rummagene). Names were converted to human gene symbols, whatever the organism studied; row order is not kept.

Column: 13195_2021_794_MOESM2_ESM.xlsx-Table_S3-Unnamed_20
Genes (2118): OR52E2, TMEM135, PDGFD, FOXP2, FARP1, GATA3, FAIM2, ATP5F1A, UVSSA, CUL2, SENP6, BTBD10, NIN, ASIC2, ERCC1, TMEM98, SPATA17, MEIS1, ENPP6, NELL1, TIMELESS, DUSP14, CACNG1, SOSTDC1, SV2C, WDR27, CNTFR, OLFM4, FKBP5, PTPN5, LATS1, SETX, TMEM33, HMCN1, CDK14, ATIC, CIT, GALNT18, BCAS3, OTOGL, UBAP2, RAPGEF5, ALK, ALPK1, TMEM63B, NDST4, VEZF1, MYPN, WDFY4, OR8D2, KDM4D, EYS, PIP5K1B, GART, POU6F2, MAGI2, SNRPA1, GRIN2A, NPAS3, PATJ, ANKRD62, SPOCK3, TMEM170B, TENM4, LINGO1, FBXW4, HHEX, FOCAD, NWD1, CLDN10, C10orf90, NCAM2, DGKI, ATP6V1C1, FBXO22, PLS1, TMTC2, HLCS, UBR5, FAM120A, CDH11, TACC2, GALC, STMN2, SYT16, CEMIP2, PMEPA1, FJX1, MACROD1, TMEM247, ELAPOR2, SMARCA2, NUBPL, IMMP1L, STX8, CUBN, MCU, CALN1, VEZT, MAPK8, LDAF1, MYH9, KRT1, ABCC11, SQOR, ANGPT1, TOPBP1, OR10H2, GALNT7, NEDD4L, PPP4R1, SLC16A12, UBASH3B, ERBB4, E2F7, AKAP6, MICAL3, MAP3K7CL, XKR6, OR13C5, CACUL1, SNCAIP, TAF3, STYK1, EREG, TRPC6, HMCN2, OR10A6, FZD1, AK9, FLRT2, CRTAC1, GHR, BTAF1, PCCA, CNTNAP2, SHISA6, ORC5, FHIP2A, PELI1, PDE1A, SGCG, USP14, PBX1, SULT6B1, RBMS3, KIAA1217, HIVEP2, PRDM2, CADM1, WSB1, ARSA, VPS41, GABBR2, GLDC, TJP2, WWOX, RNF17, FREM2, ERC1, ERC2, TSNARE1, LYSMD4, CCSER1, DYNC1I1, PIK3R1, LLGL1, HDAC9, TBCK, RUNX1T1, KRT6C, TLE4, HRH4, TSHZ3, BCR, DTNA, CORO1C, KCTD8, CNOT4, GPC6, COL2A1, KCTD15, TXNRD1, SRBD1, PATE1, APBA1, SSPN, NSMCE2, SUPT3H, ACHE, HS3ST3A1, OR8B4, FUT9, SLC35F1, CAP2, AKR1C8, OR4K17, TMEM179, SPATS2L, AMBP, WNT3, IFRD1, FBXO34, NKAIN3, SUN2, IMMP2L, MAML3, PCDH9, RAB8B, ARHGAP24, PLCG2, NAB1, ARHGAP15, MEIS2, ZMAT4, SASH1, KRI1, ZCCHC7, MYO5A, EML5, PRSS38, RASEF, CEBPE, CHSY1, RAB27A, PRKCA, EPHA5, SYNPO2, COX10, MPDZ, CADPS2, ANO4, CA10, STK39, TBXAS1, STARD13, SLC25A25, PDLIM5, SMOC1, RGS6, AKAP13, PON2, PTPRO, SPACA3, CDK17, TBCA, ZBTB16, GALNT17, NPVF, WTIP, BRIP1, PIBF1, CYP7A1, DAAM1, MECOM, FLT3, PLEKHA7, OLFML2A, DMAC2L, KHDRBS3, SEPTIN11, PCSK2, DNAJC1, PALLD, MBTPS1, RBFOX1, GPR39, SACK1F, CCT6B, ZFPM1, PRKD1, DPP4, TSKU, PRDM13, WIPF2, ELF2, NTN4, CHMP7, OR4C5, RBM26, TMEM273, EXPH5, RUNX1, CCDC68, MCM9, ATP9B, LGALS1, TRHDE, EPB41L2, ZNF385D, ESRRG, BLCAP, METTL15, SUSD6, PDE8A, NEDD9, SFI1, C8orf34, HMGXB4, VGLL4, RAB3IL1, UBE3C, BTRC, LAMA1, RBM19, GRK4, CWC27, ZNF573, CFDP1, RP1L1, FUT8, KIRREL3, SORCS2, SND1, ZBTB20, IFIH1, EIF2B5, NAALADL2, FBXW8, DOCK5, ST18, NFIA, MSRB3, WBP1L, GALK2, KRT32, ANKRD33, INSL6, SIK2, METAP1D, CELSR1, UBE3B, EMP1, IDH3A, PKHD1, DOCK1, SYT1, COL19A1, CRACD, CFL1, PTPRZ1, DSCAML1, ACOXL, RIPK4, MOV10L1, UPF2, IGSF5, CRHR1, AUTS2, ZNF710, SHOC1, LRFN2, SLC1A2, ELAVL2, PCDH7, RALYL, KRT19, FCHSD1, MFHAS1, ZNF28, TAC3, HTR6, HMMR, KCTD1, RASSF2, TMPRSS4, FN1, FBN2, SENP5, TDG, TMEM245, CORO2B, ZFAND4, DNAJB12, CES5A, SLAIN2, MYO3A, PIPOX, ROCK2, RIN3, UNC79, C9orf43, GLDN, SCN11A, CSGALNACT2, SIK3, KHDRBS2, NTRK3, JCAD, FRMD4B, KLHL1, ALCAM, TTC28, MCM4, ZNRF1, CUX2, MCTP1, LAMB4, JARID2, ADAMTSL1, NMUR2, CD109, DPY19L4, IGSF9B, PLA2G4D, ZNF169, CALCOCO1, RELN, IGF1R, ATP8A1, TBC1D12, PCF11, MUC4, LMO7, DDX10, ZMIZ1, SERPINB5, RUSC2, NDUFA8, IGSF11, IGDCC3, COLEC12, PDE2A, PCSK7, QPRT, SPRY2, VPS13B, TNRC6A, ZDHHC21, MAST4, SMAD6, EYA1, ARHGAP18, ECT2L, PTPRG, TCF4, CAVIN1, FAM168A, PLK2, APOBEC3H, SYNE1, TNR, TCF12, FDFT1, PEAK1, NAV2, RPS6KL1, RAD21L1, RAPGEF4, EMC2, CARD10, OR11G2, GPM6A, HLF, MDGA1, WNT5A, RP9, LIN52, VIRMA, CHD4, BARHL1, PPP2R2B, PHF21B, ETS1, ADCY2, NPNT, EFNA5, PLK5, OR5M1, SERGEF, BCHE, GPR176, DOCK4, PLXNC1, FBXO36, ADAMTS12, HIPK2, NUP93, BRWD1, EPHB1, CDH8, EBF2, CPLX4, LYZL1, GABRB3, PTPRQ, TMCO5A, NKX2-8, ANO2, DRD2, TTC33, DOCK2, KRT35, TYR, IFT43, KCNMB2, AMPD3, FAM171A1, UBE2E3, PLCH1, FTO, DAB1, LHFPL3, ERCC2, GRIN2B, ZSWIM6, ADRB2, OSBP2, CNNM2, UTP25, OR4C6, MYO1D, CDH22, LPIN1, ZNRF3, MAPT, LMOD2, LRBA, NMT1, CACNA2D1, CCDC33, LARS1, SOX5, FGF14, DPYSL2, TMEM161B, DIP2A, PCDH17, MAG, DUSP29, OR1E2, ASTN1, STK35, ADGRL4, CFAP54, HCFC2, VTI1A, PCSK5, ACSBG1, TMEM171, BHLHE40, SVEP1, RRP1, PRMT7, TMEM156, ZDHHC17, ECPAS, FOXP1, SMPD3, NOS1AP, PAX5, PARP12, NFRKB, METTL8, CRTC3, GRIN3A, MSANTD3, HOXB1, LGR6, CNTN5, SLAIN1, ERG, STOX2, RNF157, TGFBR3, NAV3, GRHL1, SEC23IP, EIF2S3B, ZXDC, NCKAP5, MYT1, NFIB, MAFB, GALNT13, CCDC102B, MYBPC1, CATSPERB, CIMIP1, GRID1, SOBP, KCNIP1, RGS3, FHOD3, KCNA7, FAM186A, OR5D14, FAT2, NDUFA12, GMDS, GRIP1, PARD3, SCN2A, CDKL2, ABHD2, LMO2, HMX3, TSPAN9, EPHA3, TRAM2, CWC25, FRAS1, RSAD1, GNB1L, ASCC3, DPP3, EPSTI1, PPP1R9A, ATP9A, OR8K1, NEBL, ZNF385B, CD276, CARMIL1, COL8A1, DCLK1, GLT6D1, RTKN2, ZNF521, LSAMP, PEBP4, CTSG, PRKG1, DMGDH, FBN1, GRK7, KCNK10, ZC3H12C, GCNT2, GSDMA, ATP8B4, MAP2K6, CPEB3, SNX11, NIPSNAP2, DDX27, SLC6A5, ARK2C, ATG10, DACT1, FNDC3B, IQGAP2, NR4A1, LETMD1, NXPH1, PRDM5, IGF2R, ERAP1, TLL2, UNC5C, CPNE4, SP8, LGR5, EEIG2, JUP, CAMK2D, CCN4, ENTPD1, OR9Q1, MDGA2, TENM3, BCL11B, SLC15A5, EYA4, IRAG2, ARHGAP32, YES1, GPATCH1, SGMS1, RAX, ATRNL1, EYA2, PTPRE, DNAJC13, CELF4, SUCLG2, FLOT2, SPC25, IGFBPL1, TRDN, ZNF438, GCA, CLIP1, RBM11, NEFH, TRIM29, SORBS2, GPR158, LTBP1, ZW10, TMEM39A, BRD10, CYTH1, PFKM, LPP, TMEM161A, EPHA7, SPATA7, SKOR2, RANBP17, RNF130, HSD17B12, DLG2, OR10H1, HDAC7, CCR2, SAMTOR, GLRX5, SNX19, KRT85, FERMT1, DENND5A, CFAP69, VPS53, SYNJ2, MGMT, ITCH, DRC7, CACNA1C, ABT1, STXBP6, SMG6, APLNR, DMXL2, PDE7B, CCDC85C, ANK3, CHMP4B, RAD51C, HTR7, FAM135A, ADGRG6, NEK5, SFMBT2, SAMD5, TES, HORMAD2, LRRC15, BMPR1B, RALB, FLI1, INVS, FBXL17, OR4C46, PCDHB6, CD96, LYPD6B, ADAM19, MLXIPL, KIF20B, EGR2, SNX29, FRY, CDKN1B, TPX2, SEPSECS, MALRD1, BICC1, LGR4, ZMIZ2, SI, ARRB2, CREB3L1, NR4A3, BAG3, TIAM1, NOBOX, KANK3, SLC25A13, FOXE1, PKNOX2, WDPCP, OR9G1, KLHL32, NRN1, TRPM7, CCDC148, DYSF, GRIK4, CPVL, DBX2, RPA1, CNGB1, PTPRB, HAO1, TFAP2D, GSTZ1, TTLL11, UBXN2B, ANAPC16, MYLK4, IGSF10, PPP1R16B, NUAK1, KLF10, NOS1, KIAA1328, CLIC5, SEC14L3, NLGN1, CREBRF, ZFHX3, ZNF608, SLCO5A1, MAPK14, FMN1, DYNLL2, RAB44, OR2D2, ANKRD11, LSM12, MIPOL1, PTPRS, OR1A1, CYP7B1, ARHGAP12, ADCY9, PRDM6, PRKCB, SCN3A, ZHX3, MGST1, TAX1BP1, TECTA, LCA5, FANCI, B3GNT6, SOX6, ARHGEF12, MED16, CCDC69, FST, PDZD8, BCAS4, ADAMTS18, CHST1, PTCHD3, CNTN6, DIP2B, FREM1, EPHA4, BACH1, ADAMTSL3, LRR1, HS3ST6, GALNT14, MCPH1, POLR3B, DUSP6, DNAI7, PKP2, PRUNE2, CXXC5, TTC6, EBF3, PDZD2, WNT9B, BMF, TRPS1, MICU2, MYOM2, GALNT16, MEGF10, EBF1, CLYBL, PTEN, NRG3, FBXL20, LARGE1, ATP7B, CAMK1D, SMAD7, OR4X2, NELL2, CORO2A, HS3ST4, HRK, PDE3A, PIP4K2A, MOCOS, NCAN, HLA-DPA1, TAOK3, MSRA, UACA, LRRC49, BTBD16, NBEA, HFM1, ACP3, TRIM9, PLCB1, EFNB2, SLC6A11, LATS2, FGF10, RDM1, TMEM132E, BEST3, GRID2, ZBTB7C, KIAA0753, ZFYVE1, KCNJ1, ANO6, PREX1, WHRN, SACK1B, DYNC1I2, MED13L, C12orf42, RAB38, MTMR7, AKAP12, BARX2, PURA, NLRP1, MCIDAS, JPH1, PAK5, SPOCK1, CDH2, ST6GAL2, HCRTR2, RPGRIP1L, OSTF1, PHACTR2, KRT4, TRIM44, SDK2, AGBL1, ZNF875, BACH2, OR8A1, TRIO, TAFA2, PALM2AKAP2, DEUP1, TSPO, DLC1, OR10A2, SCAI, INSM1, EPG5, LRCH1, MARCHF1, NKAIN2, SRRM3, FAP, SLC8A3, ATOH1, GRM3, AGMO, ITPR1, DISP2, SLC2A13, SEMA3E, KLHL5, SH3GL2, MLH3, WDR70, ATRN, MS4A14, TANC1, ZNF214, UNC5B, LAMB1, PNPLA3, SUSD4, NCOA4, E2F1, CPS1, XYLT1, USP16, ZNF543, TXNDC8, AP2B1, ABTB2, MYL4, CYFIP1, PLEKHA4, SDR42E2, ST8SIA3, SDC4, LAMA3, TRPM3, KPNA3, ANXA13, STXBP4, ZNF804A, RABAC1, CNBD1, PDZRN4, WWP1, MAP2K5, VPS35L, ACACA, ZNF568, PAPPA, MXD1, MCF2L2, MEF2A, POLR2M, POLE, DPH6, LAMC3, COL23A1, PRSS23, SPTLC3, RHOBTB1, CBL, GPR85, SMPDL3A, OR4X1, RNF152, SLC35D2, SUGCT, MAML2, DNAAF9, KCNA5, PMFBP1, FGF9, POU2F3, MSI2, PLXDC2, HNRNPH1, ASTN2, STK4, OR8D4, GABRR2, SLC25A12, DACH1, EIF4E, RPTOR, RNFT2, SLC39A11, ADARB2, RBPMS, ECHDC3, MRPL48, BEND7, KANSL1, APAF1, CABCOCO1, KRT72, KSR2, CCDC15, UST, MROH8, ATF2, EML1, ADAMTS2, DPF3, MTUS2, SUN1, OR5AU1, PAK1, AGR2, FBLN1, UNC13B, POP4, OR1N2, MRPS10, WSCD2, KCNQ1, SAMM50, EGLN3, SBF2, FEZ2, MYO5B, SLC14A2, HHAT, CHL1, MBD1, LAMA4, GTPBP10, OR9K2, NECTIN2, SORBS1, IRAG1, CLEC16A, KCND2, SEMA3D, SH3GL3, MAPRE2, TMC2, CACNA1E, TIPIN, MMP28, SLC9A8, C5, PARD6B, TEKT1, PLD1, HUNK, SLC7A11, TTYH2, ENTREP2, MAPKAP1, CCDC73, THSD4, PRELID3B, AFAP1L2, SGCD, C2CD3, PUS7L, OR9Q2, OTOG, DENND1A, XKR4, MNT, PAPPA2, ZNF728, NLRP14, PTPN3, KNSTRN, TUBG2, CHP2, CACNB2, TBX4, SLC1A1, PDLIM1, DLGAP3, ZNF592, KANK1, CAMK2B, MBOAT1, SPARCL1, ARMC3, UTRN, CNNM1, EFCC1, KDM4B, GLI3, DTD1, BORA, SLA2, AP1G1, RNF145, USH2A, DUSP15, SEMA3A, PREX2, PAX3, WNT5B, COG6, SEL1L2, THSD7B, SHISA9, SBNO1, ARID1B, CHST11, SLC6A1, COL4A2, MAT1A, PRR16, RTN1, CARTPT, AFAP1, SLC10A2, WWC1, ZNF283, PAH, DGKH, PDZRN3, XPO4, VIT, IL21R, PDGFRB, BCL2A1, CADM2, RHBDL3, CLSTN2, PLEKHH1, HM13, YBX3, MLLT3, KIF2B, GBE1, MYO18A, ADAMTS3, UMAD1, WASL, PTPRD, MPPED2, ANK2, SAMD12, MAGI1, KLF5, ARPP21, SSBP2, RERGL, ALG9, MEIOC, XPO6, PHLDB2, HS3ST2, ABCC8, ZCCHC24, OPA3, STC2, NUCB2, ITGA8, IQCH, RIMS1, ELMO1, ITGB3, CRPPA, FGFR4, FLT1, CLCN1, GRIK5, FKBP1C, MED21, TASP1, GGT7, CRISP1, TSPYL5, COQ7, TEAD1, TXNRD2, APCDD1, ANKRD17, LTN1, MAP1S, TOGARAM2, TSHZ1, NIPAL2, HS6ST3, GLRX3, GYS2, FBN3, PITPNC1, BNC2, XRCC5, COG5, IRX3, DAB2IP, OSBPL1A, ABCC6, HOMER2, GLIS3, THEMIS, MGA, CNTNAP5, CCL25, OR10T2, CLNS1A, EVA1C, ANKS1B, MACC1, TBC1D5, CAV1, ZBTB25, C16orf95, CDH4, CHST8, NRCAM, CYB5A, NARS2, CHN2, PI16, LYPLAL1, NOG, RAB36, SIRAL2, FHDC1, DNAH9, ACACB, GRM8, GASK1B, LRGUK, HSF5, SYPL1, CPEB1, APBB2, NRG4, HIBADH, NF2, SRCIN1, PRKCD, ZNF652, COL6A1, CTSB, RBM39, ARHGEF3, FAM174B, ZNF462, LPA, GALNTL6, PDE10A, CNTLN, GRM7, AMPH, HTR3B, CCDC38, ACVRL1, SOCS7, LHFPL6, TMTC1, LMX1B, PRKN, MYEOV, PPP2R3A, INO80D, CTNNA3, ADGRV1, ZNF670, WDR7, IL1RAP, GABPB1, MYCL, LRRN4, SPTBN1, KIF4B, FYN, OPCML, YWHAG, GPC5, GFAP, MYH7, RCN1, CACNA1A, CACNA1D, SLC29A3, GNA14, FAM219A, NDUFAF2, GFM2, LSP1, WNK1, TOX2, MDN1, SDK1, PSMC1, TOX, PNN, RARB, LOXHD1, DDHD1, TANC2, SGCE, ASCC2, TMEM200A, SLC4A10, SMTN, CHIT1, SORCS1, KCNH5, IREB2, TRAPPC9, OLA1, KLF7, ZDHHC5, VPS54, SCAPER, PTK2B, SLC1A6, PEX7, DOCK8, UNC13C, FKTN, VSTM2L, UQCC2, LRRC4C, ORC3, CFAP263, TNS3, CSMD3, PURG, ARHGAP20, KTN1, CLDN11, ACSS2, ACVR1, DNAH11, BRINP1, CCDC102A, MBD2, ESF1, ATP8A2, CSE1L, SNX13, TMEM178B, BPTF, TENM2, SYNPO, TOM1L2, MACROD2, ALDH1A2, SPEF2, LMBRD1, PITPNM3, IDO2, SEZ6L, SMOX, KCNQ3, ADAM10, ROBO1, GRIA1, SPIRE1, ADRA1D, CTNNBL1, VWA8, ANTXR2, ZNF536, APOL5, PCSK6, CNTN1, GABRB1, TCF20, OR5W2, SH3RF2, VARS2, SLC38A7, CDKL1, AKAP10, RAD51B, DYNC2H1, ESYT2, SLIT3, BCL2L1, TMC7, STK3, SNTB1, LRRC43, TRIM64C, CEBPG, HNF1B, PRCP, ACTN4, KRT15, ADAM22, IKZF3, ERICH6, EEFSEC, WNT2B, ZNF804B, GNA15, RAP1GAP2, AOPEP, SLC26A7, TUBG1, TAFA5, ACBD5, RCAN1, TMEM163, ANXA5, SEC14L1, SCFD1, C11orf24, OR10H5, HDAC4, PYGB, TFAP2B, SPTY2D1, ADAMTS5, VMP1, BPIFB3, CNTNAP4, OR6B1, ZNF365, KRT36, ABCA6, ZNF414, TMEM74, OR6X1, ARMH4, IL17RD, ANKRD40, KCNH3, EHD4, NCAM1, SAXO6, PM20D2, TOX3, WIZ, ZFPM2, PDE11A, GRIA4, ANLN, ADAMTS17, WDR31, PRR5L, PRELID2, CCDC81, DIAPH3, KIF18A, LIPA, CCDC171, DNAAF2, SAMD4A, RFPL2, DNAJC5B, ARNT2, STMN4, TEC, FAM219B, ADK, SYNGAP1, FARS2, WWP2, NAA15, CD82, PCMT1, ARL4C, LRMDA, SLC28A1, SPG11, VWDE, CUEDC1, MMP15, DGKB, RELCH, PCLO, SP6, KNL1, OR10G2, ARID5B, OR3A3, MTUS1, CUL4A, DOC2A, DMAC1, RASIP1, LONP1, NOX3, SH2D3A, ARRDC4, TBX18, DLGAP1, MMP16, PHC3, ADCY5, ADGRB3, CEP120, STOX1, SPTBN5, TMOD3, KRT14, CREB5, WDR72, MYO9B, NPTXR, CAPRIN2, UBE2E2, LDAH, VPS13A, CTBP2, SLC35F4, RET, EPB41L1, SNX30, PRAG1, TNIP1, C12orf75, RSRC1, TTC3, ARRB1, OR4L1, SPMIP2, QKI, BICD1, KLF12, FRA10AC1, ITGBL1, NOS2, MYOCD, FAM81B, WDR18, PCNX1, ERP44, NIPSNAP3A, COL5A3, SLC13A1, CCDC198, LRRC72, TNS1, BUB3, KDM4C, NCOR2, MYH15, ANO3, NTNG2, ADAMTS7, TAPT1, MKLN1, TMEM132B, COPS7A, SRGAP3, GAB4, PHLPP2, TPH2, LRIT1, PLEKHG4B, RIPOR3, ATP5MC2, WFS1, SEPTIN7, NUP54, ALDH1L1, PAX2, ST8SIA1, TCERG1L, TBKBP1, ABHD11, RTN4RL1, ATXN1, MICAL2, DLGAP2, OR1L8, PLIN4, ZFHX4, IQCK, ULK4, ACOX1, THSD7A, LRP1B, DOCK9, HTR1B, ICAM5, FCGBP, AHNAK2, ARMH3, TUT7, RABEP1, ZNF407, TNRC6B, PACRG, ANXA2, BRCA1, FOXB1, C6orf62, NIPSNAP1, GPR137C, FHIT, CPSF2, TMEM86A, MIB1, HS1BP3, BOD1L1, MOS, ZFAND6, ATP13A4, CLVS1, MAF, EFCAB6, ZNF618, PTPRT, SOX30, POLE4, ZNF404, CEP128, BMP2, SYN3, PPTC7, SALL4, IRF2BPL, FAM194C, C15orf61, CPN1, AGAP1, KCNB1, FSIP2, SYNE2, EXT1, PYGO1, PLCB4, NFATC2, NFATC1, SETBP1, SLC25A2, KIAA1755, ARL15, ZNF507, SDC2, PLEKHH2, DYM, CCDC91, C18orf63, TG, WSCD1, LEMD3, DEFB115, EIF4E3, RPAP1, NCOA6, MEPE, SLITRK6, CAB39L, FBXL7, DEFB127, CSGALNACT1, UGGT2, KRT27, RAB11FIP4, NALF1, MEOX1, TRPC4, KCNS1, CMIP, PSD3, NXPE4, BTBD9, SMARCD1, ERBIN, VSX1, KCNJ6, TFEC, CDH17, LAMA2, GNAQ, KCNIP4, SIL1, PLCE1, PDE4D, SYNPR, TSHR, KLHL3, ATF6, CYP2W1, TENT5C, PRKCH, EPYC, MYO18B, SIAH3, SYNRG, NHLRC2, FRMD5, SAMSN1, RIPK2, SPPL3, SLC16A7, GDF10, BMPER, CDH13, MMP2, ADAMTS14, GLG1, SMC1B, ARL5C, PARD3B, EPO, RCAN2, MIPEP, TGFBR2, TMPRSS9, ROBO4, ANXA11, MEGF9, DPYS, STX17, CPED1, GFRA1, FBXO7, TLE1, RCBTB1, ESRRB, CRACR2A, PJA2, ESR1, GMPR, CILK1, SWAP70, OR10H3, HOMER1, NTRK2, CHD7, MUC19, SCN8A, R3HCC1, TRUB1, PGR, HMG20A, TEP1, NPC1, MYO3B, OR7A10, CILP, CDH20, KCNH2, SEMA6D, SLC61A1, RNF220, LDLRAD3, FHIP1B, CACNB3, SUGP1, OR5D13, NKIRAS1, MEAK7, PTPRK, KCNJ5, COL25A1, NLRP5, DCDC1, SCLT1, OR2J1, ATP10B, RBM20, RNF150, AEBP2, VGLL3, OSBPL3, TMEM185B, SIDT1, NR4A2, DCC, RNGTT, FCHSD2, SGCZ, ASIC1, GPATCH2L, SULF2, EPHB6, PIAS1, SLC4A4, SKAP1, CTNNA2, LZTS2, OR5M10, ZDHHC7, ANXA1, SLC8A2, ROBO2, ADAMTS20, CACNA2D3, CLEC14A, FAM43A, TRPC7, RORA, ITGA1, LAMA5, CELF5, L3MBTL3, S100A10, ASPH, VSTM5, SYNE3, PHF20, ZNF529, EXOC4, OR10A4, WNT2, CFAP77, ACSS3, ESPL1, MARCHF10, NEDD4, MEIG1, HPS1, SKIDA1, OR5AR1, CCDC9B, RUNX2, TRIB1, SMCO4, TNC, OSER1, ARID4A, HAS1, PBX3, PTPRM, ST3GAL4, ATG4C, STAC, SULF1, CPNE5, KIF16B, MARCHF8, DSCAM, BPIFB4, FGFR2, ZMAT5, CDC25C, EFNB3, USP47, SLIT2, CDH23, MED27, CAVIN3, CA8, XRCC4, NCAPD2, MVB12B, KCNH7, PPAT, PPM1E, SSH2, ITGA9, HERC1, MYO16, NTN1, ZBTB21, CSMD1, SYNJ1, PPFIA2, FIBCD1, TSHZ2, CDC25B, EPS8L1, CERKL, KIAA0825, LINGO2, R3HCC1L, ABLIM1, COL17A1, LIMCH1, SYT14, PAMR1, REPS1, EVL, PRICKLE1, CELA1, FSTL5, MYLIP, TMEM260, MOB3B, ST8SIA2, ETV1, GRIK2, MLC1, TBL1XR1, PIEZO2, FAT3, OAF, CDYL2, RFWD3, SLC35B1, CNTN4, SCFD2, SHISA3, AKAP1, GRIK1, MAP6, ZNF423, ALKBH8, SORCS3, ADGRF5, HAPLN1, PDE1C, SKAP2, GPATCH2, MBNL2, MYB, NRXN3, SLC1A5, TWIST1, CD2AP, TCF7L2, IRF5, PPP2R2C, RNF24, CCDC39, MACROH2A2, NALCN, TGM3, ALPK2, TP63, RSU1, NOXRED1, TEKT5, IL16, P2RX7, COPS2, TPK1, FSTL3, CDH7, ARSB, FAM151B, DSG1, OR10G3, SCML4, SMG1, CDX2, NEO1, WDR4, SYT9, GABRA1, WDFY1, VAPB, CPQ, SEL1L3, MPRIP, CDIN1, VCL, ARHGAP42, AK8, FBH1, RSPO2, HPSE2, MET, KRT78, KCNQ5, TUB, EFCAB8, CTTNBP2, SLX4IP, RBFOX3, CLOCK, EPB41L4B, JAZF1, PDSS2, CALD1, SLFN5, DUSP5, ENOX1, SEMA3C, PIK3C3, PON1, MTMR2, USP15, RBM18, HACD2, SP4, SPG7, GSDME, WNT16, ANKS6, FBLN5, FSIP1, OR6C74, QTMAN, WDR41, ZNF681, SMYD4, KCNMA1, GLP2R, CDH12, GSG1L, KALRN, CDH10, SDC1, TTLL9, ADPGK, NWD2, TLN2, CDKAL1, ALG8, GOLGA3, UNC5D, NEK9, UBQLN1, RYR3, MEGF11, PLPPR1, NTM, LMNB1, SEC23A, UBE2K, USP6NL, WBP2NL, BBS9, CMTR2, LRRTM4, ABAT, ANKFN1, BCL11A, PSMD13, BRPF3, MARCHF3, CPSF6, SLC25A21, KCNA1, TAS2R42, ACTR5, ABL1, ALX1, FAM117B, GTF3C1, CD6, LMX1A, TDRD3, AFF4, CNGB3, UPK3B, ALDH18A1, POFUT3, RASD2, SIPA1L3, ARHGAP26, IQCJ-SCHIP1, ADAM18, ASXL3, SRSF5, TFAP4, RORB, TMEM184B, COL1A2, ADCY8, NRG1, LRRC3B, SP7, GALNT10, ATP2B1, OTOF, ALPK3, LEF1, ARFIP1, TYW2, VRK2, KIF24, PCTP, INPP4B, CEP89, TMEM229B, FUT2, CEP112, GAS7, DBH, KIAA1958, EIF3E, ALDH3B2, WDR87, RANBP9, SYTL2, SCN4A, SLC9A9

Column: 13195_2021_794_MOESM2_ESM.xlsx-Table_S4-Unnamed_1; 13195_2021_794_MOESM2_ESM.xlsx-Table_S4-Unnamed_2
Genes (7): TMED4, WNT8A, FAP, ARHGAP15, NSMCE1, RAMP3, DDX56

Column: 13195_2021_794_MOESM2_ESM.xlsx-Table_S4-Unnamed_6; 13195_2021_794_MOESM2_ESM.xlsx-Table_S4-Unnamed_7
Genes (7): SEMA3A, RNF212B, SSBP2, EFR3B, DGKE, C17orf67, MAG

Column: 13195_2021_794_MOESM2_ESM.xlsx-Table_S5-Unnamed_13
Genes (48): TNFRSF11A, PRKN, SPATA6, ITGA11, ROBO1, ERCC3, KIF4B, CFAP77, ALPK1, PI16, GRIK5, SAMD12, RORA, CHMP4B, FRA10AC1, MARCHF1, ZNF521, SKOR2, PTPRD, CDH2, RBMS3, SEMA3A, HABP2, ALDH1A2, RNF150, SDK1, TENM4, LMO2, CAMK1D, RBFOX1, BBS9, DNAH5, SOX5, GORASP2, FSIP1, CDH6, NDFIP1, TTC23L, MACF1, CAMKMT, ATRNL1, SLAIN1, LSAMP, CLTA, GDF10, RPTOR, GLI3, ZNF385D

Column: 13195_2021_794_MOESM2_ESM.xlsx-Table_S5-Unnamed_14
Genes (52): EPHB6, DAB2IP, MARCHF1, CATSPER3, BNC2, RSRC1, RAD51B, AMPH, ABCC4, PLEKHA7, SORBS1, ARHGAP31, TUSC3, ROBO1, MACROD2, MSI2, ALK, ZNF24, HK1, NKAIN2, SLC38A7, IFT43, VPS54, ZNF407, CDH20, LYPD6B, RGL1, LRRTM4, NTNG2, SCN11A, PARD3, DOCK3, RBMS3, XIRP2, RNF220, PCDH9, DNER, NFIA, ZFHX4, DSCAML1, AKAP13, DAGLA, DCC, TYR, NOS1AP, DGKG, EBF2, R3HCC1L, ARRB1, RBM20, FAM219A, TINAG
